Gene lists read by software from the paper's tables and supplementary files (Rummagene). Names were converted to human gene symbols, whatever the organism studied; row order is not kept.

Genes (623): AARSD1 ABCA6 ABCA8 ABCA9 ABCC4 ACAN ACAP1 ACBD4 ACKR4 ACP3 ACTA2 ACTG2 ACTN4 ADAM33 ADAM9 ADAMTS10 ADAMTS19 ADAMTS2 ADARB1 ADCY9 ADGRA2 ADGRL3 ADH1A ADHFE1 ADM ADORA2B AGPAT5 AGT AK5 AMIGO2 ANGPTL1 ANGPTL4 ANKRD1 ANO9 AOPEP AP1S3 APBA2 APCDD1 APOBEC3G APOBEC3H ARHGAP32 ARHGEF3 ARHGEF9 ARID5B ARRDC3 ARRDC4 ART4 ARVCF ASB2 ATP1B2 ATP2A3 BAG2 BAMBI BBLN BCL10 BCL11B BCL3 BDNF BEND3 BEST4 BHLHE40 BMX BNC2 BRINP1 BSCL2 BZW2 C1QTNF8 CA13 CABCOCO1 CACNA1H CAMK2G CAPS CARD11 CARD6 CARMIL2 CASQ1 CATSPERB CBX7 CCDC34 CCDC68 CCDC81 CCL5 CCNL2 CCR4 CD109 CD151 CD2 CD247 CD27 CD36 CD3D CD3E CD3G CD5 CD52 CD55 CD6 CD7 CD8A CD8B CD93 CD96 CDA CDC42EP2 CDCA7L CDH19 CDH3 CDYL2 CEMIP2 CENATAC CERS6 CHRDL2 CIMIP2B CKB CLCN2 CLEC3B CLHC1 CLK1 CMA1 CNFN CNN1 CNR1 CNTN4 CNTNAP3 COL10A1 COL18A1 COL4A3 COL9A2 COLEC11 COLGALT2 COMTD1 CORIN CORO6 COXFA4 CPA3 CPA4 CPD CRIP1 CRLF1 CSAD CSRP1 CST7 CTPS1 CTSG CTSK CTSW CXCL1 CXCL3 CXCL6 CXCL8 CXCR3 CXCR6 CYB5R3 CYSRT1 DAPL1 DBNDD1 DBNDD2 DCDC2C DDIT4 DES DHCR24 DHCR7 DIAPH3 DIO2 DIRAS1 DLX1 DLX2 DMD DMPK DNAJB4 DSE DUSP5 ECHDC2 ECM1 EDNRB EEF1A1 EFNB3 ELANE ELL2 EOMES EPHA1 EPHB1 EPHB6 EPOP EREG ESAM EVL EXTL1 FABP3 FADS3 FAM171B FAM193B FAM20C FAM234B FAM89A FASLG FBXL22 FCGR3B FHL1 FHL5 FILIP1L FJX1 FMO3 FOSL1 FOSL2 FOXD2 FRMD3 FRY FSD1L FXN GADD45B GAL GALNT14 GALNT16 GAS6 GATA2 GATA3 GCLM GEM GFI1 GLIS1 GLUD2 GMPR GNRH1 GPR17 GPR171 GPR174 GPR3 GPR82 GRAMD2B GRAP2 GRIA1 GTF2H2 GTF2H2C GUCY1A2 GZMA GZMH GZMK GZMM H1-0 H2AC11 H2AJ H3-5 H4C5 HAAO HACD1 HAUS7 HBA1 HBEGF HCFC1R1 HDC HES4 HIVEP3 HLA-DRB5 HMGCR HMGCS1 HOGA1 HOXA2 HOXA3 HOXB4 HPD HPGD HPGDS HR HRCT1 HTR4 IBSP ICOS IER3 IFT70B IGF2BP2 IGSF21 IKZF3 IL10 IL11RA IL17B IL17RE IL1B IL1RAP IL2RB ILK INAVA INPP5A INPP5J INSIG1 IRAG1 IRF6 IRX1 ISG15 ISYNA1 ITGA7 ITIH3 ITK ITM2C ITPRIPL1 JCHAIN KBTBD11 KCNAB1 KCNJ15 KCNMB1 KIFC2 KIT KLF10 KLF16 KLF5 KLKB1 KLRB1 KLRC1 KLRG1 KRT14 KRT16 KRT17 KRT81 KRT86 LAG3 LAMA2 LAMA3 LAMC3 LAX1 LCAT LCK LDLR LENG8 LEP LHFPL1 LIN7A LMLN LNP1 LOC102724428 LOC122539214 LRG1 LRRC8C LY6H LY75 MAMLD1 MAP2 MAP4K1 MAPK12 MAPK4 MARCHF3 MASP1 MATK MATN2 MBOAT7 MCOLN2 MCTS2 MEGF6 MEOX1 METAP1D MGST1 MIB2 MICAL1 MICALL2 MIDN MLC1 MLPH MME MMP1 MMP10 MMP23B MMP9 MOB2 MPPED2 MS4A2 MT1G MT1H MT1X MYC MYL6 MYL9 MYLIP MYO10 MYO7B MYOZ1 MYOZ2 MZB1 N4BP2 NAGLU NAMPT NDRG2 NEGR1 NEIL1 NETO2 NEXN NFIL3 NFKBIA NKG7 NKX3-1 NLRC3 NOCT NOXA1 NPAS1 NPIPB15 NPTXR NPW NPY1R NPY2R NPY5R NRBP2 NREP NRGN NRIP2 NRXN3 NT5DC3 NXN OSBPL5 OXER1 P2RY14 P2RY2 P4HA1 PAK5 PAXIP1 PCED1B PCSK5 PCSK6 PCSK7 PCYT2 PDCD1 PDE8B PDLIM7 PDZD4 PF4 PHKA1 PKIA PKIG PLA2G5 PLAC9 PLAUR PLD5 PLP1 PMAIP1 PNCK PNP POU3F3 PPBP PPP1R12B PPP1R14A PPP1R1A PPP1R9A PRF1 PRKAR1B PROM1 PRRT2 PTCH2 PTGDR PTGES3L PXDC1 PYGB PYGM PYHIN1 RAB38 RAB3IP RASGRP1 RASGRP2 RASL11A RBPMS2 RDH5 RFLNB RGS2 RGS7BP RHEX RNF112 RPGR RPP21 RPS6KL1 RRAS RRP12 RSRP1 RTN1 RTN4RL1 RTN4RL2 RUNX1 RYR3 S100A10 S100A4 S1PR1 S1PR3 SAMD10 SAMD5 SBNO2 SCML2 SCUBE3 SELP SEPTIN1 SETD1B SGCG SH2D1A SH2D2A SHB SHC4 SIGLEC14 SIGLEC6 SIGLEC8 SIT1 SKAP1 SLA2 SLAMF1 SLAMF7 SLC16A1 SLC16A12 SLC18A2 SLC22A4 SLC24A3 SLC25A34 SLC25A37 SLC29A2 SLC2A3 SLC30A1 SLC30A3 SLC45A1 SLC6A6 SLC7A11 SLC7A5 SLX4IP SMAGP SMARCC1 SMCO3 SMIM10 SMOX SNAI1 SNTA1 SORBS3 SORT1 SOST SOX13 SOX8 SOX9 SPDYE3 SPICE1 SPON2 SQLE SRFBP1 SRPK3 SRPX2 SRRM3 SRXN1 SSC5D STARD4 STARD5 SYCE1L SYN1 SYT12 SYTL1 SYTL2 TAF1B TAF4B TAGLN TBC1D10C TBC1D30 TBX15 TBX21 TCEAL1 TCEAL3 TCEAL4 TESPA1 TFAP2A THBD THEMIS THRA TIGIT TIMP4 TINAGL1 TIPARP TIPE1 TLN2 TM9SF1 TMC4 TMEM178A TMEM59L TMEM70 TMEM82 TMEM97 TNFRSF10C TNFRSF10D TNFRSF14 TNFSF4 TNNC1 TNNC2 TNNT1 TOX TPH1 TPM1 TPM2 TPSAB1 TPSB2 TPSD1 TPST1 TRAF5 TRAT1 TREX2 TRIB1 TRIM16 TRIM36 TRIM45 TRIM54 TRMT9B TSPAN13 TXLNB UBASH3A ULK3 USP2 VAMP1 VEGFA VIPR1 VSIG2 VXN WASF1 WBP1 WDR31 WFDC1 WIPF3 WTIP XCL2 XYLT1 ZAP70 ZBED8 ZDHHC9 ZFP36L1 ZNF185 ZNF467 ZNF469 ZNF682 ZNF683
Column: ADVS-10-2302231-s004.xlsx-Sheet1-ID; ADVS-10-2302231-s004.xlsx-Sheet1-ensembl
Caption: Supporting Information  Click here for additional data file

Genes (633): AARSD1 ABCA6 ABCA8 ABCA9 ABCC4 ACAN ACAP1 ACBD4 ACKR4 ACP3 ACTA2 ACTG2 ACTN4 ADAM33 ADAM9 ADAMTS10 ADAMTS19 ADAMTS2 ADARB1 ADCY9 ADGRA2 ADGRL3 ADH1A ADHFE1 ADM ADORA2B AGPAT5 AGT AK5 AMIGO2 ANGPTL1 ANGPTL4 ANKRD1 ANO9 AOPEP AP1S3 APBA2 APCDD1 APOBEC3G APOBEC3H ARHGAP32 ARHGEF3 ARHGEF9 ARID5B ARRDC3 ARRDC4 ART4 ARVCF ASB2 ATP1B2 ATP2A3 BAG2 BAMBI BBLN BCL10 BCL11B BCL3 BDNF BEND3 BEST4 BHLHE40 BMX BNC2 BRINP1 BSCL2 BZW2 C1QTNF8 CA13 CABCOCO1 CACNA1H CAMK2G CAPS CARD11 CARD6 CARMIL2 CASQ1 CATSPERB CBX7 CCDC34 CCDC68 CCDC81 CCL5 CCNL2 CCR4 CD109 CD151 CD2 CD247 CD27 CD36 CD3D CD3E CD3G CD5 CD52 CD55 CD6 CD7 CD8A CD8B CD93 CD96 CDA CDC42EP2 CDCA7L CDH19 CDH3 CDYL2 CEMIP2 CENATAC CERS6 CHRDL2 CIMIP2B CKB CLCN2 CLEC3B CLHC1 CLK1 CMA1 CNFN CNN1 CNR1 CNTN4 CNTNAP3 COL10A1 COL18A1 COL4A3 COL9A2 COLEC11 COLGALT2 COMTD1 CORIN CORO6 COXFA4 CPA3 CPA4 CPD CRIP1 CRLF1 CSAD CSRP1 CST7 CTPS1 CTSG CTSK CTSW CXCL1 CXCL3 CXCL6 CXCL8 CXCR3 CXCR6 CYB5R3 CYSRT1 DAPL1 DBNDD1 DBNDD2 DCDC2C DDIT4 DES DHCR24 DHCR7 DIAPH3 DIO2 DIRAS1 DLX1 DLX2 DMD DMPK DNAJB4 DSE DUSP5 ECHDC2 ECM1 EDNRB EEF1A1 EFNB3 ELANE ELL2 EOMES EPHA1 EPHB1 EPHB6 EPOP EREG ESAM EVL EXTL1 FABP3 FADS3 FAM171B FAM193B FAM20C FAM234B FAM89A FASLG FBXL22 FCGR3B FHL1 FHL5 FILIP1L FJX1 FMO3 FOSL1 FOSL2 FOXD2 FRMD3 FRY FSD1L FXN GADD45B GAL GALNT14 GALNT16 GAS6 GATA2 GATA3 GCLM GEM GFI1 GLIS1 GLUD2 GMPR GNRH1 GPR17 GPR171 GPR174 GPR3 GPR82 GRAMD2B GRAP2 GRIA1 GTF2H2 GTF2H2C GUCY1A2 GZMA GZMH GZMK GZMM H1-0 H2AC11 H2AJ H3-5 H4C5 HAAO HACD1 HAUS7 HBA1 HBEGF HCFC1R1 HDC HES4 HIVEP3 HLA-DRB5 HMGCR HMGCS1 HOGA1 HOXA2 HOXA3 HOXB4 HPD HPGD HPGDS HR HRCT1 HTR4 IBSP ICOS IER3 IGF2BP2 IGSF21 IKZF3 IL10 IL11RA IL17B IL17RE IL1B IL1RAP IL2RB ILK INAVA INPP5A INPP5J INSIG1 IRAG1 IRF6 IRX1 ISG15 ISYNA1 ITGA7 ITIH3 ITK ITM2C ITPRIPL1 JCHAIN KBTBD11 KCNAB1 KCNJ15 KCNMB1 KIFC2 KIT KLF10 KLF16 KLF5 KLKB1 KLRB1 KLRC1 KLRG1 KRT14 KRT16 KRT17 KRT81 KRT86 LAG3 LAMA2 LAMA3 LAMC3 LAX1 LCAT LCK LDLR LENG8 LEP LHFPL1 LIN7A LMLN LNP1 LOC102723407 LOC102724971 LRG1 LRRC8C LY6H LY75 MAMLD1 MAP2 MAP4K1 MAPK12 MAPK4 MARCHF3 MASP1 MATK MATN2 MBOAT7 MCOLN2 MCTS2 MEGF6 MEOX1 METAP1D MGST1 MIB2 MICAL1 MICALL2 MIDN MLC1 MLPH MME MMP1 MMP10 MMP23B MMP9 MOB2 MPPED2 MS4A2 MT-ATP6 MT-CYB MT-ND1 MT-ND2 MT-ND3 MT-ND4L MT-ND5 MT-ND6 MT1G MT1H MT1X MYC MYL6 MYL9 MYLIP MYO10 MYO7B MYOZ1 MYOZ2 MZB1 N4BP2 NAGLU NAMPT NCOR2 NDRG2 NEGR1 NEIL1 NETO2 NEXN NFIL3 NFKBIA NKG7 NKX3-1 NLRC3 NOCT NOMO2 NOXA1 NPAS1 NPIPB15 NPTXR NPW NPY1R NPY2R NPY5R NRBP2 NREP NRGN NRIP2 NRXN3 NT5DC3 NXN OSBPL5 OXER1 P2RY14 P2RY2 P4HA1 PAK5 PAXIP1 PCED1B PCSK5 PCSK6 PCSK7 PCYT2 PDCD1 PDE8B PDLIM7 PDZD4 PF4 PHKA1 PKIA PKIG PLA2G5 PLAC9 PLAUR PLD5 PLP1 PMAIP1 PNCK PNP POU3F3 PPBP PPP1R12B PPP1R14A PPP1R1A PPP1R9A PRF1 PRKAR1B PROM1 PRRT2 PTCH2 PTGDR PTGES3L PXDC1 PYGB PYGM PYHIN1 RAB38 RAB3IP RASGRP1 RASGRP2 RASL11A RBPMS2 RDH5 RFLNB RGS2 RGS7BP RHEX RNF112 RPGR RPP21 RPS6KL1 RRAS RRP12 RSRP1 RTN1 RTN4RL1 RTN4RL2 RUNX1 RYR3 S100A10 S100A4 S1PR1 S1PR3 SAMD10 SAMD5 SBNO2 SCML2 SCUBE3 SELP SEPTIN1 SETD1B SGCG SH2D1A SH2D2A SHB SHC4 SIGLEC14 SIGLEC6 SIGLEC8 SIT1 SKAP1 SLA2 SLAMF1 SLAMF7 SLC16A1 SLC16A12 SLC18A2 SLC22A4 SLC24A3 SLC25A34 SLC25A37 SLC29A2 SLC2A3 SLC30A1 SLC30A3 SLC45A1 SLC6A6 SLC7A11 SLC7A5 SLX4IP SMAGP SMARCC1 SMCO3 SMIM10 SMOX SNAI1 SNTA1 SOD2 SORBS3 SORT1 SOST SOX13 SOX8 SOX9 SPDYE3 SPICE1 SPON2 SQLE SRFBP1 SRPK3 SRPX2 SRRM3 SRXN1 SSC5D STARD4 STARD5 SYCE1L SYN1 SYT12 SYTL1 SYTL2 TAF1B TAF4B TAGLN TBC1D10C TBC1D30 TBX15 TBX21 TCEAL1 TCEAL3 TCEAL4 TESPA1 TFAP2A THBD THEMIS THRA TIGIT TIMP4 TINAGL1 TIPARP TIPE1 TLN2 TM9SF1 TMC4 TMEM178A TMEM59L TMEM70 TMEM82 TMEM97 TNFRSF10C TNFRSF10D TNFRSF14 TNFSF4 TNNC1 TNNC2 TNNT1 TOX TPH1 TPM1 TPM2 TPSAB1 TPSB2 TPSD1 TPST1 TRAF5 TRAT1 TREX2 TRIB1 TRIM16 TRIM36 TRIM45 TRIM54 TRMT9B TSPAN13 TXLNB UBASH3A ULK3 USP2 VAMP1 VEGFA VIPR1 VSIG2 VXN WASF1 WBP1 WDR31 WFDC1 WIPF3 WTIP XCL2 XYLT1 ZAP70 ZBED8 ZDHHC9 ZFP36L1 ZNF185 ZNF467 ZNF469 ZNF682 ZNF683
Column: ADVS-10-2302231-s004.xlsx-Sheet1-symbol
Caption: Supporting Information  Click here for additional data file

Genes (176): ACTBL2 ADAR ADK ADSL ADSS2 AGPAT1 ANKEF1 ANXA3 AP1M1 AP2A2 AP3D1 ARHGAP29 ARL1 ATP5F1B ATP6V0D1 ATXN10 BAG4 CBFB CCDC137 CCDC6 CCDC9 CD2BP2 CDC123 CHD6 CHTOP CLP1 CMAS CNOT10 CNOT12 CNOT9 COPA COPE CPNE1 CPSF1 CRIP1 CTBP2 CUL5 DAP DHX8 DMRTA1 DPYSL5 DSP DYNLL2 EIF2AK2 EIF2B4 EIF2S2 EIF3CL EIF4G1 ELOA ELP6 ENAH ENY2 ERCC3 EXOSC6 FABP5 FADS3 FAM167B FAM168A FAM91A1 FERMT2 FN3KRP GAK GCA GOLGA5 GOLT1B GSPT1 GTF2H1 H2BC21 HARS1 HES7 HM13 HMGN4 IARS1 IFRD2 IKBKE ITSN2 JUP KDM1A KHDRBS3 KIF20A KMT2C LDHAL6B LRRC40 LSM14B LUZP1 LYPLA1 MAGOHB MAP1LC3B MOV10 MYBBP1A MYCBP NAGK NCALD NDE1 NELFCD NKRF NOC4L NSMCE3 NSUN5 NUTF2 OGT PACSIN3 PAIP1 PANK4 PATJ PAWR PBDC1 PCBD1 PDCD2 PDE11A PGM3 PICALM PLS1 POLR2H PPID PPME1 PPP6R3 PRADC1 PRKAG1 PRKAR1A PRPS1L1 PRRC2B PTBP2 PTK2 PWP1 RAB3GAP1 RAB6B RAC3 RAMAC RBFOX2 RBM7 RELCH RHOC RIOK1 RPIA RPS27 RPS27A SAFB SAMM50 SAP30BP SCFD1 SEPTIN11 SERPINB6 SH3BGRL3 SH3PXD2B SLC22A6 SLC38A2 SMARCA4 SMARCC1 SMARCD3 SMN1 SNX12 SPAG1 TCERG1 TFAP2B TMED2 TMED5 TNFAIP2 TPD52 TRIM26 TSG101 TTI1 TTK TUBAL3 UCK2 UHRF1 VPS4B WBP4 WDR13 WDR33 YAP1 YTHDF3 ZC3H11A ZC3H14 ZGPAT ZNF589
Column: ADVS-10-2302231-s001.xlsx-Annotation-MyList; ADVS-10-2302231-s001.xlsx-Annotation-Gene_Symbol
Caption: Supporting Information  Click here for additional data file

Paper: PMC10646281
